Paper: PMC10628470
Source: Rummagene, which extracts columns of genes from supplementary tables. Genes are given as human symbols even where the study used another organism, and not in the table's order.

Column: DataSheet_1.xlsx-SICTT_IFNG_and_bTB_status-Animal_ID_bTB_infected
Caption: of sampling. Test Response and bTB classification information on all cattle is detailed in **Supplementary Table S1**  Single intradermal comparative tuberculin test (SICTT), IFN-γ release assay results, bTB classification and sampling information (Contained in Excel file – Supplementary Information File 1 )  Click here for additional data file
Genes (8): CD1C, CD1A, C9, C6, C4A, C5, CD1D, C3

Column: DataSheet_3.xlsx-1_WC1_1_Comparison-Gene_Symbol
Caption: (33 genes) compartments. Only seven genes were differentially expressed in the γδ- T cells. **Supplementary Table S3**  Differentially expressed genes (DEGs) in the γδ T cell subsets from M. bovis-infected and non-infected control animals (statistically significant DEGs (included are those which had RNA seq reads ≥ 3 animals and showed ≥ ± 1.5-fold change in expression with FDR p adj < 0.1) shown. (Contained in Excel file – Supplementary Information File 3 )  Click here for additional data file
Genes (120): B3GNT7, KIF18A, NKG7, TSKU, CD6, BHLHE40, ATP6V0A4, ADAMTSL4, NHERF2, CFAP299, IDO1, DUSP10, ACER2, MYH3, IDO2, KIR2DS1, GZMA, CRCP, ABHD17C, AFAP1L2, PCDH11X, GCNT2, FHIP1A, SHISA4, TARP, CD244, FGR, PRUNE2, SLC38A4, KLRC1, LSMEM2, MME, RAP1GAP, ITGAX, HUNK, SGK1, CEMIP2, XCR1, CD86, GTSF1, LCK, MMP19, TRPM2, CCL5, GRID2, KLHDC8A, KLRB1, THEMIS, STYK1, CD2, KLRK1, FASLG, TBX18, ADGRG1, KIR3DL1, ILDR1, HPCA, PLCH1, PPEF1, CCR7, MERTK, PAWR, AQP9, PTCH1, CCR5, PYGM, CLEC5A, AMPD3, CENPP, XCL1, LGR6, MYOM1, KIR2DL5A, EMP2, CD8A, IGFBP7, CD38, S1PR5, SCN1B, ISLR, GRM4, EOMES, AOX1, MBNL3, CX3CR1, SCN3A, GABRA2, AGBL1, VEGFA, MAP3K6, ALOX15, ARHGAP6, XCL2, TBX21, LRP11, KIR3DS1, MOXD1, FAM107A, KLRD1, GZMM, H2AC16, SYT11, GPR55, B4GALT6, CD8B, ENPP5, KIT, IL2RB, PDGFB, PARP8, PLCG2, LITAF, OSCAR, CMKLR1, MDK, PPIF, KLF5, EPHX1, BHLHE41, SAMD3

Column: DataSheet_3.xlsx-3_WC1-_Comparison-Gene_Symbol
Genes (20): NAPSA, MYOM1, SFRP1, MERTK, CRCP, GHSR, GCSAML, GABRA2, CCDC3, PCDH11X, INSL3, VNN1, MUC13, GRID2, KLF1, SHISA4, NTS, LRP11, FRMD1, AOX1

Column: DataSheet_3.xlsx-4_GD_TCR-_Comparison-Gene_Symbol
Genes (5): IGFN1, GRID2, GABRA2, PCDH11X, MYOM1
